Gene lists read by software from the paper's tables and supplementary files (Rummagene). Names were converted to human gene symbols, whatever the organism studied; row order is not kept.

Genes (192): CDKN2A GLT8D2 TNS3 LRRC8D COL6A3 APLN MAP1A PPP1R3C ZNF85 FNDC4 S100A2 ZNF697 ZNF253 L1CAM BFSP1 COL1A2 FHOD3 BHLHE40 ITGA5 AOX1 FJX1 AFF3 MLLT11 KIAA1549L TMEM171 BAALC SSC5D TGFBI TBC1D8 ZFHX4 CYTH4 SLC6A8 LTBP1 FOXL2 GPR68 RNF112 VEGFA ABCC2 CTSK HLA-DRB5 AKR1B15 RAB33A SLC38A6 PAG1 LOXL2 CRABP2 CDA THBS1 EBF1 TSPAN13 ZNF493 FABP5 OAS1 ARL4C FOXD1 TBX15 CLEC11A RGS3 GFPT2 KYNU SLC16A5 MME C1orf54 GPCPD1 GLIS3 MTHFD2L JUN HLA-DRA DUSP23 SALL1 MMP2 TMEM198 FLOT1 BDKRB1 LRIG1 NRP2 TRIM7 EGR2 TNFRSF11B NRN1 ITGAV PIK3CD NES DNAJC15 SRGN SASH1 LHB CAPS HYI PLEKHO1 RARRES1 ENOSF1 KLF9 PKIA KIAA1671 SOX9 PTPRN2 DUSP1 COL5A2 KLF12 RNF175 REEP2 KCTD4 MDK GLIPR1 CAMK2D SLC25A6 S100A4 IGFBP6 FOXG1 CD70 GPRC5C DTNA SERPINE1 HDAC9 SSPN ARTN AKAP12 HLA-DPB1 LYN PDE4DIP PLAU CLIP3 NAAA MFSD2A SMIM3 ADAM9 ZNF28 LAMA4 TNC IMMP2L BASP1 CALU AHNAK2 VCAN MXRA7 AIG1 ARMCX2 CNN3 SH3BGRL3 MAPRE3 FUT8 EPB41L4B CLEC2B COL5A1 ZNF254 IL11 RAB42 HSD17B8 APBB2 FYN PTX3 ITGAX RAC3 NFIL3 CDH15 TP53INP1 TFPI2 DDIT3 HTRA1 SRPX POPDC3 CCDC107 SLC43A3 QPCT ZNF503 GJA1 CCDC80 MAVS TRIQK ZNF404 FOXF1 PHLDA3 TFPI PDIA5 STC1 CREB3L1 NAB1 PLCE1 CBX2 SLIT3 COL6A1 ZNF268 SYT11 ZNF626 IER3 RBM24 MOXD1 C14orf132 PAPPA TMEM121 FLNC
Column: pone.0316552.s006.xlsx-RRA_bind-DEGs_identified_using_RRA_methods

Genes (48): DUSP23 APBB2 IER3 COL1A2 IGFBP6 RARRES1 TNFRSF11B HTRA1 FNDC4 BDKRB1 MAPRE3 THBS1 RNF175 RGS3 LTBP1 SERPINE1 SSC5D MMP2 COL6A3 COL5A1 MME ITGA5 TMEM171 AOX1 ZNF253 PTPRN2 ZNF85 IL11 ARL4C BFSP1 LRRC8D PAPPA GPR68 PTX3 SLC43A3 MDK TBX15 ZNF493 COL6A1 CD70 BHLHE40 S100A4 FABP5 TGFBI TSPAN13 CLEC2B FLNC STC1
Column: pone.0316552.s007.xlsx-Sheet1-The_48_prognositc_TMZR-RDEGs_based_on_the_TCGA_GBM_cohort

Paper: PMC11793784
